Paper: PMC12526373
Gene lists read by software from the paper's tables and supplementary files (Rummagene). Names were converted to human gene symbols, whatever the organism studied; row order is not kept.

Column: nutrients-17-03147.nxml-Table_1-NearestGenes
Genes (5): ELAVL1 GBA2 NPHP4 SHOX2 SLC1A4
